Paper: PMC4717263
Source: Rummagene, which extracts columns of genes from supplementary tables. Genes are given as human symbols even where the study used another organism, and not in the table's order.

Column: ACEL-15-177-s001.docx-5-Protein_synthesis_10_transcripts_p-value_0_0003-0_04_1
Caption: Data S1 Methods and Results. Fig. S1 Analysis of transcripts differentially regulated with advanced age in validation and experimental groups. Tables S1–5 Differentially regulated transcripts. Tables S6–13 Molecular and cellular functions and canonical pathway analyses. Tables S14–17 Predicted upstream regulators. Table S18 Commonly identified transcript cluster IDs. Table S19 Fold change of Interferon Regulatory Factor 7 (IRF7)  Click here for additional data file
Genes (15): DHX58, CES1, IRF7, STAT2, USP18, MX1, IGFBP2, STAT1, CPA3, OAS1, SFRP2, RSAD2, XAF1, CLEC11A, AGTR2

Column: ACEL-15-177-s001.docx-6-Small_molecule_biochemistry_15_transcripts_p-value_0_0005-0_05_1
Genes (16): GREM2, CLEC11A, PCSK1N, ITGB3, PCSK6, PTPRN, GPM6A, AGTR2, MEST, EDNRB, FOLR2, KCNH1, MX1, SERPINE2, IRF7, CXCL10

Column: ACEL-15-177-s001.docx-7-Cellular_growth_and_development_47_transcripts_p-value_7_51_x_10-7--_0_0067_1
Genes (59): PTPRZ1, SLFN12, MAOB, FCGR1A, CTSS, ROR2, PCDH15, RSAD2, SIGLEC1, CCN2, TLR9, ITGB3, CCR5, PIK3AP1, INHBA, CLEC11A, IGFBP2, CD72, NR4A1, FCGR3A, CXCL10, CXCL13, SIRPB1, SYNM, CD180, NPNT, CCL5, POU2AF1, SHC3, HTR2B, SERPINE1, JCHAIN, HTR2A, ITGA9, IRF7, RND3, HTR1B, STC1, CXCL14, ADAM33, IL2RB, IFIT3, CCL21, CA3, GRPR, CD300LD, IL31RA, AGTR2, ANLN, AFF2, PCSK6, CD53, NES, USP18, KIF20A, CD7, LY86, GJB6, CD163

Column: ACEL-15-177-s001.docx-8-Cellular_growth_and_proliferation_28_transcripts_p-value_0_00002-0_05_1
Genes (31): IRF7, PLTP, S100G, IFIT3, STAT1, USP18, FGF1, PTPRN, C3, IFIH1, IRGM, OAS3, HMGA1, UBE2L6, FCGR3A, TAP1, MGST1, SLFN12, GRPR, DHX58, SIGLEC1, RSAD2, PCSK6, DCK, FCGR1A, TLR9, MX1, KCNH1, GJB6, IGFBP2, FOLR2

Column: ACEL-15-177-s001.docx-9-Nucleic_acid_metabolism_11_transcripts_p-value_0_00002-0_03_2
Genes (9): DCK, OAS3, CMPK2, OAS1, FOLR2, PTPRN, OAS2, GRPR, TAP1

Column: ACEL-15-177-s001.docx-14-Upstream_Regulator
Genes (7): IRF7, STAT1, IRF3, IRF9, TRIM63, STAT2, TRIM24

Column: ACEL-15-177-s001.docx-15-Upstream_Regulator
Genes (9): IRF3, STAT2, IRF1, STAT4, IRF7, BRCA1, RELA, STAT1, TRIM24

Column: ACEL-15-177-s001.docx-16-Upstream_Regulator
Genes (20): TRIM24, STAT2, STAT4, CREBBP, IRF1, STAT3, IRF8, IRF7, IRF5, SMAD7, RELA, IRF3, STAT1, SMAD3, IRF2, NFKB1, STAT6, SMARCB1, KLF2, EGR1

Column: ACEL-15-177-s001.docx-17-Upstream_Regulator
Genes (13): BRCA1, STAT6, IRF9, RARA, IRF3, STAT1, IRF7, CEBPA, STAT2, IRF1, SMARCB1, SATB1, STAT3
